Paper: PMC4856862
Gene lists read by software from the paper's tables and supplementary files (Rummagene). Names were converted to human gene symbols, whatever the organism studied; row order is not kept.

Column: main.nxml--Unnamed_0
Caption: was compared with the presence of CTC EP, CTC EMT, or both CTC markers (**Table 2**)  Frequencies of Protein Expression in Particular CTC GroupsProtein ExpressionAPCPositiveADAM23CXCL12E-cadherinRASSF1*SYKTIMP3BRMS1SOCS1
Genes (8): TIMP3, SOCS1, SYK, BRMS1, APC, RASSF1, CXCL12, ADAM23
